Gene lists read by software from the paper's tables and supplementary files (Rummagene). Names were converted to human gene symbols, whatever the organism studied; row order is not kept.

Genes (31): BTG3, CD40, CD44, CEBPD, CNTF, DRAM1, DUSP10, GFOD1, HAS3, IKBKE, ISG20, KLF4, LGI2, MFSD12, MPZL1, NFKBIA, NR4A3, PTGES, PTX3, RELB, SLC1A3, SLC1A5, SLC6A9, SLC7A11, STC1, TBC1D9, TIPARP, TNFAIP3, TRIB3, VASH1, ZC3H12A
Column: 13059_2014_Article_532.pdf-3-STC1

Genes (33): ADAMTS1, ADAMTS14, ALDH1A2, BIRC3, BMP2, BMP4, CCN2, CCNE2, CDC42EP3, CHDH, EGR1, EGR2, FAT3, GAS1, HES1, ID2, IFIT2, IFIT3, KIF12, MGAT3, NT5DC1, PAQR5, PDGFRA, PEG10, PPL, PTHLH, SERTM1, SH3RF2, SLC12A2, SLC40A1, SLC6A4, SMTNL2, TNFRSF11B
Column: 13059_2014_Article_532.pdf-4-4_SV

Paper: PMC4269970
